Paper: PMC12162869
Source: Rummagene, which extracts columns of genes from supplementary tables. Genes are given as human symbols even where the study used another organism, and not in the table's order.

Column: 41418_2025_1447_MOESM13_ESM.xlsx-S12B-Variable
Genes (264): ABI3BP, ACE, ACKR3, ADAMTS1, ADAMTS2, ADAMTS5, ADAMTSL1, ADGRD1, ADM, AEBP1, ALDH1A3, ALDOA, ANGPTL2, ANTXR1, ANXA1, ANXA3, APOD, APP, AR, ARF4, ASPN, ATF3, ATF5, AXL, BASP1, BICC1, BMP1, C1R, C1S, C3, CCDC80, CCL11, CCL2, CCL7, CD248, CD34, CD47, CD55, CD81, CDKN1C, CEBPD, CFB, CKB, CLEC3B, COL14A1, COL1A1, COL1A2, COL3A1, COL5A1, COL5A2, COL6A1, COL6A2, COL6A3, CREB5, CRIP1, CSF1, CSRP2, CTSB, CTSH, CTSK, CXCL12, CXCL13, CYB5A, CYGB, DCN, DDR2, DLC1, DPEP1, DPP4, DPT, DPYSL3, DUSP1, EBF1, ECM1, EDN1, EFEMP1, EGR1, ELN, EMILIN2, ERRFI1, FBLN1, FBN1, FCGRT, FGFR1, FKBP9, FLRT2, FN1, FNDC1, FOS, FOSB, FST, FSTL1, FXYD1, GAPDH, GFPT2, GNG12, GPC3, GPC6, GPX3, GRB10, GSN, HAS1, HEG1, HSP90AB1, HSP90B1, HTRA1, HTRA3, IER2, IFI27L2, IFITM1, IFITM2, IFITM3, IGFBP4, IGFBP5, IGFBP6, IGSF10, IL11RA, IL33, IL4R, IL6ST, ISLR, ITIH5, ITM2A, ITM2B, JUN, JUNB, JUND, KLF4, KLF6, KLF9, LAMA2, LAMA4, LAMB2, LAMC1, LAMP1, LAMP2, LAPTM4A, LGALS3BP, LIMA1, LOXL1, LOXL2, LPL, LRP1, LRRC17, LRRN4CL, LSP1, LUM, LY6E, MAF, MAN1A1, MAN2A1, MARCKS, MEDAG, METRNL, MFAP2, MFAP5, MGST1, MIF, MMP14, MMP2, MMP23B, MNDA, MXRA8, NBL1, NDN, NEDD4, NENF, NFIA, NFIX, NFKBIA, NID1, NISCH, NOVA1, NTRK2, OGN, OLFML2B, OSR1, PCOLCE, PCOLCE2, PDGFRA, PDIA3, PDPN, PI16, PKM, PLA1A, PLAC8, PLAT, PLAU, PLPP3, PLXDC2, PMEPA1, PMP22, PNP, POSTN, PPIA, PPIB, PPIC, PRELP, PRRX1, PRSS23, PSAP, PTMA, PTX3, QPCT, RAMP2, RARRES2, RCN3, RHOJ, RNASE4, ROCK2, RPL10, RPL27, RPLP1, RRBP1, S100A13, S100A16, S100A4, SCARA3, SCARA5, SCN7A, SEMA3C, SERBP1, SERF2, SERPINB6, SERPINF1, SERPING1, SERPINH1, SFRP2, SFRP4, SLC43A3, SLFN5, SLIT3, SMPD3, SNED1, SOD3, SPARC, SPON2, SPTBN1, STEAP3, TGFBR2, TGFBR3, THBD, THBS2, THY1, TIMP2, TIMP3, TMEM100, TNFAIP6, TNS1, TNXB, TPPP3, TSHZ2, TUBA1A, TXNDC5, TXNIP, UAP1, UBB, UGDH, VGLL3, ZBTB20, ZEB2, ZFP36, ZFP36L1, ZNF385A
